Paper: PMC4004376
Gene lists read by software from the paper's tables and supplementary files (Rummagene). Names were converted to human gene symbols, whatever the organism studied; row order is not kept.

Column: v1.xml-Table_2-Gene
Genes (5): RGS16 RGS18 RGS20 RGS4 RGS5

Column: v1.xml-Table_7-Gene
Genes (5): RGS1 RGS14 RGS4 RGS5 RGS7
